Paper: PMC7283211
Source: Rummagene, which extracts columns of genes from supplementary tables. Genes are given as human symbols even where the study used another organism, and not in the table's order.

Column: 10048_2020_Article_606.nxml--Locus
Caption: a significantly increased burden of rare variants segregating with migraine after Bonferroni correction (Table **3**)  Results from familial association analysis on rare variants segregating with migraine in the possible genic regulatory targets. The name of the migraine risk loci, the regulatory regions, and the corresponding possible genic regulatory target are presented. Additionally, the nominal p value and the Bonferroni-corrected p value of the familial association analysis are displayedPHACTR1KCNK5KIF6RNF213ENPP7TBC1D16CARD14
Genes (7): KCNK5, TBC1D16, RNF213, ENPP7, PHACTR1, KIF6, CARD14
